Source: Rummagene, which extracts columns of genes from supplementary tables. Genes are given as human symbols even where the study used another organism, and not in the table's order.

Genes (17): CRELD2 MAPK12 ALG12 PNPLA3 CELSR1 PHF21B PPARA PRR5 SIRAL2 TTC38 TRABD RABL2B TBC1D22A TYMP GTSE1 CPT1B HDAC10
Column: pone.0213921.s002.docx-0-gene_symbol
Caption: on all genes with at least one read greater than five RPKM (S1 and **S2**)  Gene function and clinical phenotypes associated with the 18 protein-coding genes with more than one read > 5 RPKM but with overall average gene expression <5.Developmental time period when RPKM >5 also shown. (1: 16 pcw– 17 pcw, 2: 19 pcw– 24 pcw, 3: 4 mos– 1 yr, 4: 2 yrs– 4 yrs, 5:8 yrs– 13 yrs, 6: 15 yrs– 21 yrs, 7: 23 yrs– 40 yrs). (pcw = post-conception weeks, mos = months, yrs = years).(DOCX)  Click here for additional data file

Genes (64): SBF1 RABL2B ATXN10 ARHGAP8 MLC1 SMC1B SHANK3 ALG12 PARVG WNT7B SYCE3 KIAA0930 RIBC2 FBLN1 SELENOO SHISAL1 PNPLA5 ZBED4 KLHDC7B BRD1 CPT1B PNPLA3 SULT4A1 MOV10L1 PIM3 MAPK12 SIRAL2 SCO2 TRABD TBC1D22A LMF2 ACR GTSE1 CHKB TUBGCP6 PPARA CELSR1 PHF21B HDAC10 UPK3A ARSA MIOX IL17REL ADM2 MCAT CIMAP1B PPP6R2 CERK SAMM50 RTL6 TTC38 PLXNB2 GRAMD4 PANX2 MAPK8IP2 PARVB PKDREJ MAPK11 NUP50 PRR5 TAFA5 CRELD2 TRMU NCAPH2
Column: pone.0213921.s003.docx-0-gene_symbol
Caption: in the BrainSpan dataset, 65 protein-coding genes remained for inclusion in the final dataset (**S3 Table**)  Expression of genes within 22q13 region.The average expression in RPKM and SD of each of the 65 protein coding genes within the PMS region is shown. Genes are ordered by most proximal to most distal on chromosome.(DOCX)  Click here for additional data file

Genes (64): SBF1 TRABD MCAT ADM2 GTSE1 MLC1 PPARA ARSA MIOX PKDREJ WNT7B RIBC2 TBC1D22A ZBED4 PHF21B NUP50 UPK3A ACR HDAC10 PARVG MAPK8IP2 MAPK12 CPT1B SAMM50 SHANK3 ALG12 ATXN10 PNPLA5 TYMP PRR5 SMC1B PNPLA3 TAFA5 IL17REL LMF2 CELSR1 FBLN1 BRD1 SYCE3 CHKB RABL2B GRAMD4 NCAPH2 TUBGCP6 SULT4A1 SIRAL2 TTC38 PLXNB2 PIM3 KLHDC7B TRMU PARVB MOV10L1 CIMAP1B CERK ARHGAP8 RTL6 MAPK11 PPP6R2 CRELD2 SHISAL1 PANX2 KIAA0930 SELENOO
Column: pone.0213921.s003.docx-0-ENSEMBL_gene_ID

Genes (30): CERK PPP6R2 SCO2 SAMM50 PLXNB2 ATXN10 PARVB MAPK11 GRAMD4 SHISAL1 TAFA5 PIM3 SELENOO PANX2 SBF1 KIAA0930 WNT7B SHANK3 BRD1 ZBED4 NCAPH2 MLC1 ARSA MAPK8IP2 TUBGCP6 RTL6 LMF2 FBLN1 CHKB SULT4A1
Column: pone.0213921.s001.docx-0-Gene_symbol
Caption: was performed on all genes with at least one read greater than five RPKM (**S1**)  Gene function and clinical phenotypes associated with the 31 protein-coding genes with average whole brain expression over 5 RPKM.(DOCX)  Click here for additional data file

Paper: PMC6420160
